Paper: PMC5139671
Gene lists read by software from the paper's tables and supplementary files (Rummagene). Names were converted to human gene symbols, whatever the organism studied; row order is not kept.

Column: sdata2016112.nxml--Unnamed_0
Caption: proteins included in the dataset, pdb names, and their corresponding diseases are shown in **Table 1**  UMS output for each proteinCFHRHOTIMP3REP-1LRATRDH5RDH8RDH12RPE65IRBP (domain 1)CYP1B1CRYBB1CRYABNYXWDR36
Genes (14): CFH, CHM, CRYAB, CRYBB1, CYP1B1, LRAT, NYX, RDH12, RDH5, RDH8, RHO, RPE65, TIMP3, WDR36
